Paper: PMC8546971
Gene lists read by software from the paper's tables and supplementary files (Rummagene). Names were converted to human gene symbols, whatever the organism studied; row order is not kept.

Column: msystems.00182-21-st003.xlsx-S2B_Core_network-Host
Genes (1866): AARS1, AASDHPPT, ABCB7, ABCD2, ABCD3, ABHD10, ABHD12, ABHD13, ABHD15, ABHD16A, ABHD5, ABRAXAS1, ABRAXAS2, ACADL, ACADSB, ACAP3, ACBD5, ACBD6, ACHE, ACIN1, ACLY, ACO2, ACOX1, ACOX3, ACP5, ACP6, ACSL5, ACSS2, ACTN3, ACTN4, ACTR1A, ACTR1B, ACTR2, ACTR3, ADAM11, ADAM23, ADARB1, ADAT2, ADCK2, ADCY6, ADCY9, ADGRE5, ADGRF3, ADNP, ADO, ADRB2, ADSL, AFAP1L2, AFG1L, AFMID, AGPAT3, AHSA1, AIFM1, AIRIM, ALAD, ALDH1B1, ALDH3A2, ALG8, ALKBH3, ALOX12B, ALOX5, ALOX5AP, AMHR2, AMIGO2, AMZ2, ANAPC1, ANGEL1, ANGPTL6, ANKMY1, ANKRD13C, ANKRD22, ANKRD46, ANKRD52, ANP32B, ANXA1, ANXA11, ANXA2, AOAH, AP1B1, AP1G2, AP1M1, AP2A1, AP2M1, APIP, APLNR, APOM, APPBP2, ARAP2, AREL1, ARF1, ARF4, ARF6, ARFIP2, ARG2, ARGLU1, ARHGAP10, ARHGAP15, ARHGAP31, ARHGAP5, ARHGDIA, ARHGEF1, ARHGEF11, ARHGEF40, ARID3C, ARL16, ARL3, ARL5A, ARL8B, ARMC8, ARMC9, ARMCX6, ARRB2, ARRDC3, ASAP1, ASB1, ASB14, ASB7, ASNS, ASTE1, ATAT1, ATF6, ATF6B, ATG16L1, ATG16L2, ATG5, ATP13A1, ATP1A1, ATP1B3, ATP6AP1, ATP6V0D1, ATP6V0E1, ATP6V1F, ATP6V1G1, ATP8A2, ATXN1, ATXN7L3, ATXN7L3B, AUH, AUNIP, AUP1, AVL9, AZI2, B3GAT2, B3GNT2, B3GNT9, B4GALNT4, B4GALT3, B4GALT4, B4GALT7, B9D2, BABAM2, BAHD1, BAIAP3, BCKDK, BCL10, BCL2L13, BCL9L, BDKRB1, BDKRB2, BECN1, BEST1, BIRC3, BIRC6, BKGD, BMPR1B, BNIP2, BOC, BRAP, BRAT1, BRI3, BRI3BP, BRME1, BRMS1, BRSK1, BSG, BTBD10, BTBD2, BTD, BTG3, BUD31, C11orf71, C14orf93, C15orf40, C16orf86, C16orf90, C16orf96, C1QBP, C1QL3, C1QTNF1, C1QTNF12, C1RL, C1orf56, C2CD2L, C2CD4C, C5AR2, C6orf120, C6orf47, C7orf25, CA4, CABIN1, CACFD1, CACNA1F, CAD, CALM3, CAND1, CAPN1, CAPN7, CAPZB, CARHSP1, CARMIL2, CAT, CATSPERH, CAVIN3, CBX2, CBX4, CBX6, CBY3, CC2D1A, CCDC126, CCDC127, CCDC188, CCDC51, CCDC89, CCDC92, CCKBR, CCL2, CCNC, CCNL1, CCNT1, CCNT2, CCRL2, CD14, CD177, CD244, CD28, CD2BP2, CD3E, CD40LG, CD53, CD74, CD81, CDC25B, CDC37, CDC42EP3, CDC42EP4, CDC50A, CDH24, CDH26, CDIPT, CDK12, CDK6, CDKN1B, CDKN2AIP, CELSR2, CEND1, CENPP, CEP112, CEP295NL, CERS6, CFAP119, CFAP44, CFAP70, CFLAR, CFP, CGGBP1, CGN, CGREF1, CHAD, CHADL, CHCHD7, CHD1L, CHD4, CHEK2, CHM, CHML, CHMP2A, CHMP4C, CHORDC1, CHPF2, CHPT1, CHST10, CHST12, CIAO1, CIC, CIITA, CINP, CIROZ, CITED1, CLEC12A, CLEC4D, CLEC5A, CLEC9A, CLIC1, CLINT1, CLK2, CLK4, CLNS1A, CLP1, CLPP, CLSTN1, CLTA, CLTB, CLU, CLUH, CMAS, CMC2, CMTR2, CNIH1, CNNM4, CNOT10, CNOT8, CNPY3, CNTD1, COA4, COASY, COG1, COL11A1, COL18A1, COL8A2, COMMD10, COMMD6, COMT, COPG2, COPS3, COPS4, COPS5, COPS7A, COPZ1, COQ3, COQ6, COX14, COX6C, COX7A1, COX7B, CPD, CPM, CPPED1, CPQ, CPSF1, CPSF2, CPSF3, CPSF6, CPVL, CRAT, CREB3, CREBL2, CRLF3, CRLS1, CRNKL1, CRTC1, CSAD, CSF1R, CSNK1A1, CSNK1D, CSNK1G2, CSNK1G3, CSPG5, CSTF2T, CTDNEP1, CTPS2, CTRC, CTRL, CTSA, CTSH, CTSK, CTSS, CTSZ, CUL7, CX3CL1, CXCR3, CXCR4, CXorf38, CYB5B, CYB5R1, CYB5R4, CYBA, CYC1, CYP1B1, CYP39A1, CYRIB, CYSLTR1, DAPK3, DARS1, DBI, DBNL, DCAF1, DCAF13, DCP1A, DCTN2, DCTN3, DCUN1D5, DDOST, DDX1, DDX54, DDX59, DECR1, DEF8, DELE1, DENND1A, DENND1B, DENND3, DENND5A, DENND6B, DENR, DEPDC7, DEPP1, DERL1, DERL2, DESI1, DGKD, DGKG, DGKQ, DGKZ, DGLUCY, DGUOK, DHCR7, DHX15, DHX16, DHX29, DHX32, DHX9, DIAPH2, DLST, DLX4, DMWD, DNAAF9, DNAJB14, DNAJC1, DNAJC4, DNALI1, DNM1, DNPEP, DNTTIP1, DOCK6, DOK1, DOK3, DPP9, DPYSL2, DRAM1, DRAM2, DRC2, DSN1, DTD2, DTWD1, DTX3, DUS1L, DUSP10, DUSP16, DUSP22, DYNC2H1, DYNLL2, DYRK1B, EAPP, EBNA1BP2, EBPL, ECHS1, ECRG4, ECSIT, EDEM1, EEF1AKMT3, EEIG2, EFCC1, EFEMP2, EFTUD2, EHBP1L1, EHD1, EID2, EIF1AD, EIF2B3, EIF2B5, EIF2D, EIF2S2, EIF3B, EIF3G, EIF3M, EIF5A2, EIF5B, EIPR1, ELF2, ELMOD2, ELOF1, ELP6, EMC1, EMC4, EMC6, EMC8, EMILIN2, ENTPD3, ENTPD5, ENY2, EPHB3, EPM2AIP1, ERF, ERGIC3, ERI3, ERICH3, ESCO1, ESYT1, ESYT2, ESYT3, ETFA, ETFDH, ETFRF1, ETS1, EVPL, EXO5, EXOC2, EXOC7, EXOSC4, EXOSC8, FAH, FAM114A1, FAM120A, FAM120B, FAM120C, FAM161B, FAM168A, FAM174A, FAM184B, FAM187B, FAM32A, FAM43A, FANCD2, FANCL, FAR2, FARP1, FARS2, FARSB, FASLG, FASTKD2, FBL, FBXL18, FBXL3, FBXL6, FBXO25, FBXO28, FBXO33, FBXW2, FCGRT, FCHSD1, FCMR, FER1L5, FERMT3, FES, FGD3, FGFBP3, FGGY, FGR, FHIP1B, FIG4, FIZ1, FKBP10, FKBP3, FKBP4, FKBP5, FLII, FMNL1, FMNL3, FMO1, FMO4, FNBP1, FNDC11, FOXP3, FPR1, FRAT2, FRG1, FRMD6, FRMPD3, FSCN2, FUCA2, FUS, FXR2, FXYD7, FZD2, G0S2, GAB3, GABARAP, GADD45B, GADD45G, GALNT1, GAN, GANAB, GAPDHS, GAPT, GAR1, GARIN3, GAS7, GATAD2A, GATB, GBA1, GCC1, GCN1, GCNT1, GDAP2, GDI1, GEMIN8, GFI1, GFRA2, GFUS, GGA3, GGT7, GHITM, GID8, GIMAP1, GIT1, GLIPR1, GLIPR1L2, GLIPR2, GLMN, GLO1, GLRX, GLRX3, GLT1D1, GLT8D1, GLT8D2, GLTP, GMIP, GMPS, GNA12, GNAI1, GNAI2, GNAI3, GNB2, GNG3, GNGT2, GNL1, GNL2, GNPAT, GNPNAT1, GNPTG, GOT1, GPATCH1, GPER1, GPR137, GPR155, GPR162, GPR17, GPR25, GPR34, GPR63, GPR88, GPRIN2, GPS2, GPSM3, GRAMD4, GRB14, GRB2, GRHPR, GRIK5, GRIN1, GRINA, GRK5, GRK6, GRN, GRSF1, GTF2F1, GTF2I, GTF3A, GTF3C3, GTF3C5, GTPBP1, GTPBP2, GUCD1, GUF1, GUK1, H1-10, H2AZ2, H3-3A, HACD2, HACE1, HACL2, HADHA, HAGHL, HAPSTR1, HAUS3, HBP1, HCCS, HCFC1, HCLS1, HDAC6, HDC, HDDC2, HDHD5, HDIP1, HEATR1, HEATR5B, HECA, HECTD3, HECW2, HEPACAM2, HERC2, HES6, HEXB, HEXIM1, HMGCS1, HMGN1, HMOX2, HNRNPA2B1, HNRNPD, HNRNPK, HNRNPU, HNRNPUL1, HPCAL1, HPS1, HPS3, HPS6, HPSE, HS1BP3, HS3ST1, HSBP1, HSD17B4, HSDL1, HSF4, HSP90AB1, HSPA12B, HSPB8, HTR6, HYCC2, IAH1, ICE1, ID3, IDNK, IER3, IFT88, IGFBP7, IGHMBP2, IGIP, IL17RA, IL17RB, IL27RA, IL2RB, IL34, IL4R, IL6R, IL7, ILKAP, IMPDH1, INF2, INKA1, INKA2, INO80D, INPP5D, IPO13, IQCC, IQSEC1, IRF1, IRF9, IRS2, ISCA2, ITFG1, ITGA1, ITGA2B, ITGAD, ITPK1, ITPR3, IZUMO4, JAKMIP2, JMJD6, JUNB, KARS1, KAT2A, KAT5, KAT7, KAT8, KATNAL2, KATNIP, KBTBD8, KCNH3, KCNIP3, KCNMB1, KCP, KCTD12, KCTD6, KCTD7, KDELR1, KDM1A, KHNYN, KIAA0319L, KIF16B, KIF26B, KIFAP3, KIFC3, KIZ, KLF13, KLF2, KLF3, KLHDC10, KLHL24, KLHL28, KLHL32, KLHL41, KLHL42, KMT2B, KMT5A, KNTC1, KRAS, KRCC1, KTN1, L3HYPDH, LACTB, LACTB2, LAMB1, LAMB2, LAMP1, LAMTOR3, LANCL3, LAPTM4A, LARP1B, LCORL, LCT, LDB2, LDHD, LDOC1, LEMD3, LENG1, LEPROTL1, LETMD1, LGALS3, LGMN, LHPP, LHX2, LIMD2, LINS1, LIPA, LIX1L, LNPK, LOXL2, LPAR2, LPCAT3, LPCAT4, LPP, LRP11, LRPAP1, LRRC58, LRRC8D, LRRFIP2, LRWD1, LTBP2, LTBR, LXN, LYL1, LYPLA2, LYSMD1, LYSMD4, LYST, LZIC, LZTR1, MACROH2A1, MAEA, MAF1, MAGT1, MAMDC2, MAML1, MAN1A1, MAN2A2, MAP2K1, MAP2K3, MAP3K1, MAP3K10, MAP3K2, MAP3K3, MAP3K8, MAPK13, MAPK9, MAPKAPK2, MAPKAPK3, MARCKSL1, MBD4, MBLAC2, MBP, MCMBP, MDC1, MDH2, MEA1, MEAK7, MED12, MED25, MED29, MED4, MED7, MEF2D, MEGF8, MESD, METAP1D, METTL18, METTL23, METTL25, METTL5, METTL6, MFAP3L, MGAT4A, MGST1, MGST3, MICOS10, MIDN, MIEF2, MIIP, MINDY1, MINK1, MIOS, MISO1, MITD1, MKKS, MKRN2, MLEC, MLF1, MLF2, MLST8, MLYCD, MMAB, MMP24, MMP8, MMP9, MOSPD2, MPHOSPH6, MPP1, MPZ, MROH1, MRPL16, MRPL2, MRPL21, MRPL3, MRPL36, MRPL45, MRPL46, MRPL47, MRPL57, MRPL58, MRPS11, MRPS16, MRPS18A, MRPS2, MRPS22, MRPS23, MRPS25, MRPS5, MRPS7, MRTO4, MSANTD2, MSN, MSRB3, MTCL2, MTERF2, MTERF4, MTF2, MTHFD1L, MTHFR, MTSS2, MTURN, MVP, MXD1, MXD3, MYADML2, MYH11, MYH7B, MYH9, MYL11, MYL9, MYLIP, MYO15B, MYO1B, MYO1E, MYO1F, MYO1G, MYO6, MYRF, N4BP2L1, N4BP2L2, NAA15, NAA20, NAA35, NAB1, NACA, NADSYN1, NALF2, NAP1L2, NAP1L3, NAPA, NAPEPLD, NAPRT, NBAS, NCAM1, NCAPD2, NCBP2, NCF1, NCKAP5, NDRG3, NDUFA12, NDUFA9, NDUFAF2, NDUFAF8, NDUFB10, NDUFB9, NDUFV3, NECAP2, NECTIN2, NEDD8, NETO2, NEU1, NEURL1B, NFE2L3, NFKBIA, NFKBIL1, NHERF2, NHLRC1, NHSL2, NIFK, NINJ1, NIPA1, NKD2, NLGN3, NLRC5, NMB, NME7, NOD1, NOL11, NOL7, NOP10, NOSIP, NOTCH1, NOXO1, NPM3, NQO1, NR2E1, NRAS, NRBP1, NRDE2, NSDHL, NSFL1C, NSMCE4A, NSMF, NT5C3B, NTAQ1, NTMT1, NTPCR, NUBP1, NUCB1, NUCKS1, NUDCD2, NUDT12, NUDT13, NUDT2, NUDT6, NUDT9, NUFIP1, NUGGC, NUP153, NUP155, NUP188, NUP205, NUP210, NUP210L, NUP88, NUPR1, NXPE3, NXPH3, NXT2, NYNRIN, OBSL1, ODR4, OGDH, OGFR, OLIG2, OPLAH, OPN3, OPRM1, OS9, OSM, OSR2, OST4, OSTC, OSTF1, OTOG, OTUD1, OTULINL, OXLD1, OXNAD1, P3H1, P4HTM, PABPC4, PABPN1, PACS1, PACS2, PAEP, PAIP2, PAK4, PALB2, PALS1, PALS2, PAN2, PAOX, PAPLN, PARG, PARP4, PARS2, PARVB, PARVG, PAXIP1, PBX4, PBXIP1, PCDH1, PCDHGC5, PCED1B, PCID2, PCMT1, PCNP, PCNX3, PCOLCE, PCP2, PCYT1A, PDCD2, PDCD6IP, PDCL, PDE1B, PDE3B, PDHB, PDIA5, PDIA6, PDIK1L, PDK3, PDLIM5, PDSS2, PDZK1IP1, PEF1, PES1, PET100, PEX11B, PEX11G, PEX12, PEX13, PEX3, PEX7, PFDN5, PGBD1, PGD, PGGT1B, PGRMC1, PGS1, PHETA2, PHF2, PHF6, PHF7, PHIP, PHKA2, PHRF1, PIAS4, PID1, PIGC, PIGF, PIGK, PIGW, PIK3CA, PIK3IP1, PIP4K2B, PITRM1, PKN1, PKP2, PLA2G12A, PLA2G2F, PLA2G4A, PLAG1, PLAUR, PLCB3, PLD1, PLD2, PLEKHA2, PLEKHH1, PLEKHJ1, PLEKHM2, PLEKHO1, PLIN3, PLPP1, PLRG1, PLXNA3, PM20D2, PNN, POGZ, POLE4, POLG, POLL, POLR1B, POLR2A, POLR2K, POLR3E, POMP, POR, POU2AF1, POU4F1, POU6F1, PPCS, PPDPF, PPM1H, PPM1K, PPM1M, PPP1R13B, PPP1R13L, PPP1R15B, PPP1R9B, PPP2CA, PPP2R2B, PPP2R5A, PPP3CB, PPP4C, PPP6R1, PPT1, PRAG1, PRDX3, PREP, PRICKLE3, PRKACA, PRKCI, PRMT2IP, PROK2, PRPF31, PRPF40A, PRPF6, PRR12, PRR3, PRRG4, PRSS12, PRSS57, PRSS8, PSAP, PSKH1, PSMA1, PSMA3, PSMB1, PSMB8, PSMC2, PSMC3IP, PSMD1, PSMD11, PSMD12, PSMD13, PSMD14, PSMD3, PSMD8, PSME1, PSME3IP1, PSMF1, PSMG4, PTAFR, PTAR1, PTBP2, PTCH2, PTER, PTGDR, PTGDR2, PTGER2, PTGER4, PTGES2, PTGS2, PTPN11, PTRH2, PTRHD1, PTX4, PUF60, PUM3, PURB, PUS10, PUS7, PWP1, PWWP2A, PYGB, QPCT, QSOX2, R3HCC1, RAB11A, RAB11B, RAB14, RAB19, RAB21, RAB3GAP2, RAB44, RABEP1, RABL3, RAD21L1, RAD23A, RALA, RALBP1, RANBP6, RAP2B, RAP2C, RAPSN, RASGRP1, RASIP1, RASSF2, RB1, RBBP7, RBCK1, RBM12, RBM38, RBM42, RBM45, RBMXL1, RCN3, RCSD1, RECK, RECQL, REEP4, RELT, REXO2, REXO5, RFC2, RFNG, RGS10, RGS19, RGS5, RHBDF2, RHOBTB3, RHOXF1, RIBC1, RIPK1, RIT1, RLF, RLIM, RMC1, RMDN1, RMND1, RMP64, RNASE6, RNASEH2B, RNF111, RNF115, RNF123, RNF130, RNF141, RNF39, RNFT1, ROGDI, ROR2, RPAIN, RPAP3, RPF2, RPL10A, RPL18A, RPL36A, RPL36AL, RPL3L, RPL7A, RPL8, RPN1, RPP30, RPRD1B, RPRD2, RPRM, RPS11, RPS14, RPS15, RPS15A, RPS19BP1, RPS4X, RPS5, RPS6KB2, RPS7, RPUSD1, RRAGB, RRAGC, RRS1, RSL1D1, RSPH6A, RSPH9, RTF2, RTL5, RTN1, RTN4, RTN4IP1, RTRAF, RUNDC3B, RUNX3, RWDD4, RXRA, RXRB, RXRG, S100A16, S100A2, S100A4, S100A8, S100PBP, SACK1H, SALL2, SAMSN1, SARAF, SART1, SASH3, SASS6, SAT2, SATB1, SAYSD1, SBF1, SBK1, SCAF4, SCAMP4, SCAND3, SCARB2, SCFD1, SCNN1A, SCYL1, SDC4, SDE2, SDF4, SDHAF1, SDR42E1, SEC11A, SEC22A, SEC22B, SEC23IP, SEL1L, SELENOF, SELENOS, SELENOT, SEMA3G, SEMA4B, SEMA5B, SENP6, SEPTIN3, SERINC3, SERP1, SERPINA12, SERPINE3, SETD6, SETX, SF3A1, SF3A2, SF3B2, SGCG, SGK1, SGSM2, SGTB, SH2D2A, SH3BP1, SH3BP2, SH3BP5L, SH3RF2, SHKBP1, SIAH3, SIKE1, SINHCAF, SIRT3, SIRT5, SIRT6, SKIC2, SKIL, SKP1, SLA, SLC10A4, SLC11A1, SLC12A4, SLC12A9, SLC15A3, SLC16A11, SLC19A2, SLC1A3, SLC22A23, SLC24A3, SLC25A1, SLC25A26, SLC25A28, SLC25A46, SLC26A2, SLC26A6, SLC27A2, SLC27A3, SLC2A9, SLC30A1, SLC30A4, SLC31A1, SLC35B1, SLC35B3, SLC35G2, SLC43A2, SLC46A3, SLC48A1, SLC4A2, SLC50A1, SLC66A2, SLC68A1, SLC6A16, SLC7A8, SLC9B1, SLC9D1, SLU7, SLX4IP, SMAD3, SMARCC2, SMDT1, SMG5, SMIM14, SMIM8, SMTN, SMU1, SNAPC3, SNAPC5, SNF8, SNRNP200, SNRNP35, SNRPB2, SNX2, SNX30, SNX5, SOCS3, SON, SOX12, SP1, SP140, SP2, SPACA9, SPATA9, SPG11, SPIDR, SPINK2, SPINT2, SPPL2A, SPR, SPRY2, SPTAN1, SPTLC2, SRBD1, SRD5A1, SRF, SRGAP3, SRP9, SRPX2, SRRD, SRSF9, SRXN1, SS18L1, SSB, SSBP1, ST13, ST3GAL2, ST6GALNAC4, STAB1, STAM, STAP1, STARD10, STARD3, STARD5, STARD7, STAT6, STEAP4, STK16, STK17B, STK35, STK36, STK39, STN1, STOML2, STOX1, STRBP, STRIP1, STT3B, STX1B, STX4, SUCLG1, SUFU, SURF2, SURF6, SVOPL, SYCE1, SYNJ2, TAB1, TAF10, TAFA5, TALDO1, TANK, TAOK2, TARBP1, TATDN1, TAX1BP3, TBC1D13, TBC1D17, TBKBP1, TBXA2R, TBXT, TCAP, TCEA2, TCEAL1, TCEAL8, TCEANC, TCF7L1, TCIRG1, TCN2, TDRD6, TEKT1, TENT2, TENT4B, TET2, TFCP2, THAP4, THEMIS2, THNSL1, THNSL2, THOC7, THRAP3, TIE1, TIMM17A, TIMM44, TIPRL, TM2D2, TM2D3, TM7SF2, TM9SF2, TM9SF3, TM9SF4, TMC8, TMCC1, TMCO1, TMCO4, TMED1, TMED2, TMED5, TMED9, TMEM109, TMEM117, TMEM121B, TMEM126B, TMEM138, TMEM167A, TMEM213, TMEM216, TMEM220, TMEM231, TMEM263, TMEM39A, TMEM43, TMEM63A, TMEM63B, TMEM80, TMEM86B, TMEM88, TMEM94, TMEM9B, TMOD3, TMUB2, TNFAIP6, TNFRSF14, TNFSF12-TNFSF13, TNIP1, TNIP2, TNIP3, TNKS2, TNN, TNNC1, TNS4, TOM1, TOMM40L, TOMM7, TOP2B, TOR1AIP2, TOR2A, TOX, TOX4, TP53INP1, TP73, TPD52L2, TPM4, TPR, TRABD, TRAPPC3, TRIM28, TRIM3, TRIM37, TRIM38, TRIM63, TRIOBP, TRMT10C, TRMT2B, TRMT5, TRPC4AP, TRPC6, TRUB1, TSEN15, TSEN2, TSLIG2, TSPOAP1, TSSC4, TTBK1, TTC19, TTC21A, TTC39A, TTC4, TTC7B, TTC8, TTLL10, TTLL4, TUBA1A, TUBB4B, TUSC3, TVP23A, TWF1, TWIST2, TXNDC16, TXNDC9, TXNIP, TYW5, UBA1, UBA5, UBA52, UBAC1, UBAP1, UBAP1L, UBB, UBC, UBE2A, UBE2E3, UBE2J1, UBE2K, UBE2V2, UBE3A, UBE3C, UBE4B, UBL3, UBOX5, UBQLN2, UBR3, UBTD2, UBXN2A, UBXN6, UCK2, UCP3, UFC1, UFD1, UGCG, UHMK1, UNC13B, UNC5B, UNC93B1, UNKL, UPF3A, UPP1, URB1, UROS, USP1, USP15, USP16, USP3, USP38, USP4, USPL1, UTP11, UTP18, UXT, VAMP4, VAMP7, VAPB, VASH2, VAT1, VCPKMT, VDAC3, VEGFA, VGLL3, VIM, VMA12, VPS16, VPS18, VPS25, VPS26B, VPS29, VPS37C, VPS37D, VPS39, VPS45, VPS54, VSIG10, VTI1B, VWA3A, VWA8, WAS, WBP2, WBP4, WDFY4, WDR1, WDR24, WDR33, WDR41, WDR5, WDR53, WDR5B, WDR81, WDR89, WDR90, WFS1, WHR1, WLS, WRN, WSCD1, WWP1, XPO6, XRCC6, XXYLT1, YAE1, YAF2, YIPF2, YIPF3, YJU2, YPEL1, YPEL5, YTHDC1, ZBTB12, ZBTB25, ZBTB3, ZBTB33, ZBTB34, ZBTB44, ZC2HC1A, ZC3H10, ZC3H18, ZC3H7A, ZC3HC1, ZCCHC17, ZCCHC3, ZDHHC1, ZDHHC18, ZDHHC20, ZDHHC21, ZDHHC4, ZFAND2B, ZFAND3, ZFP14, ZFP3, ZFP62, ZFP92, ZFPM1, ZFY, ZMAT2, ZMAT5, ZMIZ2, ZMYM5, ZMYND12, ZNF12, ZNF213, ZNF24, ZNF277, ZNF281, ZNF282, ZNF287, ZNF32, ZNF326, ZNF329, ZNF354C, ZNF366, ZNF408, ZNF473, ZNF510, ZNF518B, ZNF526, ZNF541, ZNF583, ZNF597, ZNF654, ZNF703, ZNF706, ZNF777, ZNF808, ZNF850, ZNF865, ZNRF2, ZRANB2, ZSWIM1, ZSWIM8, ZSWIM9, ZUP1, ZW10, ZYG11B, ZYX

Column: msystems.00182-21-st003.xlsx-S2C_20_interactions_common_to-Host_gene_Ensembl_ID
Genes (10): BTD, CLUH, CXCL16, DDX54, FAM151A, HYLS1, LAMB2, LMBR1, NR1D1, ODR4

Column: msystems.00182-21-st007.xlsx-Immune_gene_markers_from_Vallej-Table_S4_Single_cell_markers_from_5_immune_cell_types
Genes (58): BACE2, BANK1, BLK, BLNK, BTLA, BTNL9, CD19, CD24, CD79A, CD79B, CELSR1, CNR2, COBLL1, COL19A1, COL4A3, COL4A4, CPNE5, DENND5B, DERL3, DSP, EBF1, EML6, ENAM, FCER2, FCRL1, FCRL2, FCRL3, FCRL5, FCRLA, HLA-DQA1, IGLL5, IKZF3, JCHAIN, KCNG1, KCNH8, KLHL14, LARGE2, LCN10, MS4A1, MZB1, NIBAN3, OSBPL10, P2RX5, PALM2AKAP2, PAX5, PCDH9, PLEKHG1, POU2AF1, RAB30, RALGPS2, RASGRP3, SLC38A11, SPIB, STAP1, SYNPO, TCL1A, TNFRSF13B, VPREB3

Column: msystems.00182-21-st007.xlsx-Immune_gene_markers_from_Vallej-Unnamed_1
Genes (53): ALDH1A1, ALDH2, ARHGEF10L, ARPIN, ASGR1, ASGR2, CD14, CD163, CD300E, CD33, CD36, CD68, CES1, CLEC5A, CPVL, CYBB, CYP1B1, F13A1, FBN2, FCN1, FXYD6, GASK1B, HNMT, LGALS2, LRP1, LYZ, MARCO, MCEMP1, MGST1, MS4A6A, MYCL, NIBAN2, NID1, NRG1, NRGN, PID1, PLA2G7, RAB44, RASSF4, RIN2, RNASE2, S1PR3, SGMS2, SIGLEC1, SLC24A4, STAB1, TFEC, TGFBI, THBS1, TMEM144, TMEM150B, VCAN, ZNF385A

Column: msystems.00182-21-st007.xlsx-Immune_gene_markers_from_Vallej-Unnamed_2
Genes (59): ABCC3, ADGRE1, AIF1, C1QA, CABP4, CD1C, CD86, CDH23, CDKN1C, CEBPA, CKB, CLEC10A, CLEC4F, CROCC2, CSF1R, CST3, CTSL, CYP4F22, EPB41L3, EPS8, FCER1A, FGD2, FMNL2, FZD1, GPBAR1, HES4, HK3, HLA-DPA1, HMOX1, ICAM4, KCTD15, KLF4, KNDC1, LYPD2, MAFB, MERTK, MRAS, MRC1, MS4A14, MS4A4A, MS4A7, MYOF, NEURL1, NR4A1, PDK4, PLXNB2, PPP1R17, PTGDR2, PTPN13, RHOC, SASH1, SLC2A6, SPRED1, TBC1D8, TCF7L2, TMTC1, TNFRSF8, VENTX, ZNF703

Column: msystems.00182-21-st007.xlsx-Immune_gene_markers_from_Vallej-Unnamed_3
Genes (78): ADGRE3, ADGRG3, ADM, ALDH1A2, ALPL, ANPEP, ANXA3, APOBEC3A, AQP9, BASP1, BTNL8, C5AR1, CA4, CCNJL, CD93, CEACAM3, CHI3L1, CLEC12A, CLEC4E, CLEC7A, CMTM2, CNTNAP3, CREB5, CRISPLD2, CSF2RB, CSF3R, CXCL1, CXCL8, CXCR1, CXCR2, CYP27A1, DGAT2, DOCK5, DYSF, ELAPOR1, EPHB1, FCGR3B, FFAR2, FPR1, FPR2, G0S2, GLT1D1, HCAR2, HCAR3, IL1R1, IL1R2, INKA2, KCNJ15, KCNJ2, KREMEN1, KRT23, LILRA5, LILRB2, LRG1, LRRC25, MANSC1, MGAM, MME, MMP25, MMP9, MNDA, NAMPT, NFAM1, P2RY13, PADI2, PANX2, PHOSPHO1, PI3, PLBD1, PLIN4, PLIN5, PROK2, PTGS2, PYGL, RGS2, S100A12, S100A8, S100A9

Column: msystems.00182-21-st007.xlsx-Immune_gene_markers_from_Vallej-Unnamed_4
Genes (75): ADAMTS1, ADAMTS10, ADGRG1, AKR1C3, ARK2C, B3GAT1, B3GNT7, BNC2, C1orf21, CCL5, CD160, CD226, CD247, CD7, CLIC3, COL6A2, CST7, CTSW, DLG5, EOMES, F2R, FASLG, FCRL6, FGFBP2, GNLY, GZMA, GZMB, GZMH, GZMM, HOPX, IL18RAP, IL2RB, KIR2DL1, KIR2DL3, KLRB1, KLRC1, KLRC2, KLRC3, KLRC4, KLRC4-KLRK1, KLRD1, KLRF1, KLRK1, LGR6, MATK, MLC1, MYBL1, NCALD, NCAM1, NCR1, NKG7, NMUR1, PDGFD, PDZD4, PLEKHF1, PPP2R2B, PRSS23, PTGDR, RAB27B, RORA, S1PR5, SAMD3, SBK1, SH2D1A, SH2D1B, SH2D2A, SPON2, SPTSSB, STAT4, SYTL2, TBX21, TGFBR3, TSPOAP1, TXK, ZAP70

Column: msystems.00182-21-st007.xlsx-Immune_gene_markers_from_Vallej-Unnamed_5
Genes (68): ABLIM1, ACSL6, ADTRP, ALS2CL, APBA2, AQP3, ATP8B2, BCL11B, CACNA1I, CAMK4, CCR7, CD2, CD28, CD3D, CD3E, CD3G, CD40LG, CD5, CD6, CD8A, CD8B, CD96, DOCK9, DPP4, EDAR, EEIG1, EPHX2, ETS1, FAM153A, FHIT, GATA3, GCNT4, GIMAP5, GOLGA7B, GRAP2, GZMK, HAPLN3, ICOS, IL32, IL7R, INPP4B, ITGA6, ITK, LCK, LEF1, LRRN3, MAL, NELL2, NOG, NPDC1, OBSCN, PLCG1, PLXDC1, RCAN3, RNF157, RTKN2, SIRPG, SPOCK2, TBC1D4, TC2N, TCF7, TESPA1, THEMIS, TNFRSF25, TRABD2A, TRAT1, TSHZ2, UBASH3A
